Gene lists read by software from the paper's tables and supplementary files (Rummagene). Names were converted to human gene symbols, whatever the organism studied; row order is not kept.

Genes (13): MIDN, DHDDS, LMO7, RAC1, UGDH, IDH1, RIPOR1, RABGEF1, PKM, ESYT2, LGALS3, CTH, PHLDB2
Column: elife-20068-supp2.docx-0-gene
Caption: were PCR-amplified using Taq polemerase. The primers used for bisulfite sequencing were listed in **Supplementary file 2**  Primer sequences used for bisulfite-PCR.DOI: http://dx.doi.org/10.7554/eLife.20068.020

Genes (116): PNMA1, SAMD9, EMP1, LGALS3, RAC1, ZFAND6, DLGAP4, SLC3A2, RIPOR1, MAP1LC3B, CD55, NGEF, HSD3B7, SH3BGRL3, LMNA, DDIT3, TNFAIP2, CTNNA1, CDKN2D, AK1, CD9, UBC, S100A4, SLC6A9, MFGE8, IGFBP6, MIDN, WDR1, PLAT, IDH1, EREG, NRBF2, BHLHE40, VASN, SLC1A5, S100A10, PRDX1, VCAN, AP2A2, PRMT2IP, PABPC1, KRT81, BMP6, CSTB, BLK, CLEC3B, RABGEF1, LIMS2, ARL6IP1, PIMREG, LMO7, RRAS, TMEM54, RHOC, TXN, AMZ2, GNGT2, ATF4, S100A11, FAM167A, PRSS3, DHDDS, NUPR1, SEC22C, PMP22, UGDH, ALCAM, SLC9D1, PHLDB2, CHST3, VDAC2, ECE1, BMP1, KYNU, ATOSB, YWHAZ, ATP6V1E1, DAZAP2, CSK, PHLDA3, MAP1LC3B2, H2AZ2, TIMP3, DPF1, YARS1, RCC1, FTH1, PHGDH, AURKA, MAPKAPK3, CALM2, ATP2B4, AKR1C3, YWHAQ, CNBP, DKK1, KLF3, AKR1C1, ANXA1, ESYT2, MTHFD2, EIF1, KLC1, CD81, AVPI1, ANXA2, XPOT, ACTN4, STMN1, CDA, CTH, ARHGEF2, HEG1, GDF15, KRT80, CYP1B1
Column: elife-20068-supp1.xlsx-Sheet1-Unnamed_1
Caption: by KLF4 WT-specific ChIP-seq peaks, indicating that they were direct targets of KLF4-mCpG interactions (**Supplementary file 1**)  Direct downstream targets of KLF4-mCpG binding activity in GBM cells.DOI: http://dx.doi.org/10.7554/eLife.20068.019

Paper: PMC5466421
